Paper: PMC12856879
Source: Rummagene, which extracts columns of genes from supplementary tables. Genes are given as human symbols even where the study used another organism, and not in the table's order.

Column: NIHMS2134530-supplement-1.pdf-10-KLF5
Genes (5): KLF4, SP3, SP4, KLF16, SP1
